Paper: PMC10354525
Gene lists read by software from the paper's tables and supplementary files (Rummagene). Names were converted to human gene symbols, whatever the organism studied; row order is not kept.

Column: fimmu-14-1200259.pdf-2-Gene
Genes (10): CS MFN2 LDHA ACOD1 APP PPARGC1A MFN1 SLC25A1 SLC2A1 TFAM
